Paper: PMC8225232
Gene lists read by software from the paper's tables and supplementary files (Rummagene). Names were converted to human gene symbols, whatever the organism studied; row order is not kept.

Column: cji-44-214.nxml--Unnamed_1
Caption: infiltration cells are mainly including CD8+ T cell, monocyte, tumor-associated macrophage (TAM), M1 macrophage, M**2**  Correlation Analysis Between PMEL/SILV and Relate Gene Markers of Immune Cells in TIMER DatabaseGene MarkersCD8ACD8BCD86CD115 (CSF1R)CD14CCL2CD68IL10NOS2IRF5PTGS2CD163VSIG4MS4A4ACEACAM8CD11b (ITGAM)CCR7HLA-DPB1HLA-DQB1HLA-DRAHLA-DPA1BDCA-1 (CD1C)BDCA-4 (NRP-1)CD11C (ITGAX)T-bet (TBX21)STAT4STAT1IFN-γ (IFNG)TNF-α (TNF)GATA3STAT6STAT5AIL13BCL6IL21STAT3IL17AFOXP3CCR8STAT5BTGFβ (TGFB1)PD-1 (SNCA)CTLA4LAG3TIM-3 (HAVCR2)GZMB
Genes (35): BCL6, CCL2, CCR7, CCR8, CD14, CD163, CD68, CD86, CD8A, CD8B, CEACAM8, CTLA4, FOXP3, GATA3, GZMB, HLA-DPA1, HLA-DPB1, HLA-DQB1, HLA-DRA, IL10, IL13, IL17A, IL21, IRF5, LAG3, MS4A4A, NOS2, PTGS2, STAT1, STAT3, STAT4, STAT5A, STAT5B, STAT6, VSIG4
